Paper: PMC13654332
Gene lists read by software from the paper's tables and supplementary files (Rummagene). Names were converted to human gene symbols, whatever the organism studied; row order is not kept.

Column: v1.xml-Table_2-MMP
Genes (7): MMP12 MMP13 MMP14 MMP2 MMP3 MMP7 MMP9
